Paper: PMC9667668
Gene lists read by software from the paper's tables and supplementary files (Rummagene). Names were converted to human gene symbols, whatever the organism studied; row order is not kept.

Column: 12902_2022_Article_1203.nxml--Immune_cells
Caption: The analysis illustrated that TMPRSS4 was associated with most of the immune cells (Table **1**)  The correlation between TMPRSS4 and immune cells-related gene markers in THCA from the TIMER2.0 databaserB cellCD79ACD8+ T cellCD8BDendritic cellNRP1CD1CHLA-DPA1HLA-DRAHLA-DQB1HLA-DPB1M1 MacrophageIRF5NOS2M2 MacrophageVSIG4CD163MonocyteCD86Natural killer cellKIR3DL3KIR3DL2KIR3DL1KIR2DL4KIR2DL3KIR2DL1NeutrophilsITGAMCEACAM8T cell(general)CD3ECD2T cell exhaustionLAG3HAVCR2GZMBPDCD1TAMIL10CD68TfhIL21Th1STAT4STAT1IFNGIL13Th2STAT6STAT5ATh17IL17ATregCCR8STAT5BTGFB1
Genes (42): CCR8 CD163 CD1C CD2 CD3E CD68 CD79A CD86 CD8A CD8B CEACAM8 GZMB HAVCR2 HLA-DPA1 HLA-DPB1 HLA-DQB1 HLA-DRA IFNG IL10 IL13 IL17A IL21 IRF5 ITGAM KIR2DL1 KIR2DL3 KIR2DL4 KIR3DL1 KIR3DL2 KIR3DL3 LAG3 NOS2 NRP1 PDCD1 STAT1 STAT4 STAT5A STAT5B STAT6 STIM1 TGFB1 VSIG4
